Paper: PMC11226581
Source: Rummagene, which extracts columns of genes from supplementary tables. Genes are given as human symbols even where the study used another organism, and not in the table's order.

Column: 11357_2023_903_MOESM1_ESM.docx-0-UCSC_RefGene_Name
Genes (29): AGPAT3 ARID1B CCND2 CPA6 DNAH3 EIPR1 FBLN2 FSTL1 GEMIN7 GLMP HLF HOOK1 IL36R LRP6 MIER2 MRGPRX4 NEDD1 NPHP4 PAX8 PHLPP1 PHYHIPL SIAH1 TCF4 TP53I3 ZC3H11D ZIC5 ZMYM2 ZNF202 ZNF776

Column: 11357_2023_903_MOESM1_ESM.docx-2-Table_S3_The_composite_CpGs_of_Horvath_age_related_to_changes_in_liver_fat_content_by_univariate_correlation_analysis_3
Genes (13): ADHFE1 AFF1 CEBPD CYFIP1 MGAT5 MLLT6 PDLIM5 PPP1R17 PRR22 RASSF5 SDC2 SPATA18 TBATA
